Paper: PMC11212272
Gene lists read by software from the paper's tables and supplementary files (Rummagene). Names were converted to human gene symbols, whatever the organism studied; row order is not kept.

Column: 12934_2024_Article_2464.nxml-Table_1-Cluster
Genes (5): C4A C5 C7 C9 SUPT20H
